Paper: PMC5082791
Gene lists read by software from the paper's tables and supplementary files (Rummagene). Names were converted to human gene symbols, whatever the organism studied; row order is not kept.

Column: mmc1.docx-1-SYMBOL
Caption: Supplementary Tables 1–3
Genes (35): ACTB ACTG1 AGL ANXA2 B2M CAPN3 CD74 CST3 EEF1A1 EEF2 EIF4A2 GAMT GNAS HFE HLA-A HLA-B HLA-DPA1 HLA-DRA HLA-DRB4 HLA-E IFI27 IGLL1 NPC2 POTEF PSME1 RPL12 RPL27A RPL36AL RPS4X S100A10 S100A4 TMSB10 TMSB4X TUBA1A TXN
